Source: Rummagene, which extracts columns of genes from supplementary tables. Genes are given as human symbols even where the study used another organism, and not in the table's order.

Genes (12): ENO1, ENO2, FOXK1, FOXK2, GCK, HK1, HK2, PFKL, PFKP, PGK1, PKM, TPI1
Column: JEX2-3-e133.nxml-TABLE_1-Symbols; JEX2-3-e133-s001.xlsx-glycolysis-Symbols

Genes (19): CD63, CD81, CD9, EGF, IGF2, NADK, NAMPT, NANOG, NAXD, NOG, NOX4, NSDHL, PDGFB, POU5F1, SIRT1, SIRT3, SOX2, TGFB1, VEGFA
Column: JEX2-3-e133-s001.xlsx-EV-Unnamed_7

Genes (252): ABL1, ACSS2, ADGRL2, ADGRV1, ADRA2A, ANKRD37, ARHGAP32, ARHGAP42, ARHGEF11, ARID1A, ARID1B, ARMCX1, ARRDC2, ARRDC3, ASB1, ASB13, BCL2L11, BHLHE40, BICRAL, BMP7, BNC2, BRD2, BTG1, BUB1, CACHD1, CALD1, CBX4, CCNG2, CDC42BPG, CDH1, CDK6, CDKN1B, CECR2, CGNL1, CHST2, CIART, CLIC4, CLK4, CREBBP, CREBRF, CRIPTO, CSRNP1, CSTF3, CXCL1, CYP51A1, DBP, DCX, DDIT3, DDIT4, DEPP1, DLL1, DLL4, DNMBP, DTX2, DUSP1, DUSP10, E2F7, EFNA3, EFNA4, EGLN1, EGR2, EGR3, EGR4, EIF1B, ELF3, EPC1, FAS, FBLIM1, FBXO22, FGD4, FGD6, FGFR2, FILIP1, FOSB, FOXC1, FOXD3, FOXH1, FOXJ2, GAB2, GABRE, GADD45G, GJA1, GNB3, GPAM, GPR146, GPR87, GRB7, H1-0, H2BC21, HBP1, HES1, HEY2, HILPDA, HK2, HMGCR, HTR1D, ID3, IKBIP, INSIG1, INSIG2, JMY, JUN, JUNB, KANSL1, KCNH2, KDM3A, KDM3B, KDM5B, KLF9, KLHDC7A, KLHL14, KLHL24, KMT2C, KMT2E, KPNA2, LARGE2, LDLR, LIG4, LIPE, LRCH2, LRIG1, LTBP1, LYRM2, MAP3K8, MAST1, MBNL3, MEGF10, MICALL1, MIMS1, MLLT10, MSL2, MSMO1, MXD1, MYCL, MYO3B, NAMPT, NDUFA8, NECTIN1, NFE2L1, NFIL3, NHLRC1, NHSL3, NIFK, NOG, NONO, NR1D1, NR3C2, PBX3, PDE4B, PDZRN3, PELI1, PER1, PFKFB3, PFKFB4, PGAM1, PHF13, PHF3, PIK3IP1, PIM1, PIP4P1, PLEKHA7, PLPP3, POGZ, POLR3G, PPP1R9A, PPP2R5A, PRICKLE1, PRSS16, PTCH1, PTPN9, PTPRK, PUM1, QKI, RABGAP1L, RAD18, RAD23B, RCOR2, RHOBTB2, RND1, RNF26, RNF38, RORA, RSBN1, RSRC2, RTN3, RYBP, S1PR3, SALL4, SARAF, SASH1, SCARF2, SELENON, SEPTIN8, SESN2, SIRT1, SIX2, SLC25A16, SLC25A38, SLC38A6, SMARCC1, SP4, SP8, SPECC1, SQLE, SREBF2, STK38, STK40, STOM, STRN, SUSD6, SYNE2, SYT6, TCF7L1, TCF7L2, TENM3, TFAP2C, TGIF2, THG1L, TIPARP, TMEM138, TMEM64, TMPRSS2, TOX3, TRAF4, TRAPPC9, TRIM22, TSC22D1, USP25, USP28, VEGFA, VRTN, VWA8, XPO7, YAP1, ZBTB14, ZFP36, ZIC1, ZIC2, ZNF155, ZNF184, ZNF195, ZNF212, ZNF217, ZNF226, ZNF266, ZNF296, ZNF454, ZNF485, ZNF608, ZNF649, ZNF675, ZNF79
Column: JEX2-3-e133-s003.xlsx-DEGs-Symbols

Paper: PMC11080838
